Gene lists read by software from the paper's tables and supplementary files (Rummagene). Names were converted to human gene symbols, whatever the organism studied; row order is not kept.

Genes (7): CHST6, GRHL2, MAPT, P4HTM, PDCD6IP, PER3, USH2A
Column: 42003_2022_Article_4323.nxml--Unnamed_0; 42003_2022_Article_4323.nxml--Gene; 42003_2022_4323_MOESM7_ESM.xlsx-SData28-Supplementary_Data_28_EMMAX-CMC_Test_Betas_for_Prioritized_Genes; 42003_2022_4323_MOESM7_ESM.xlsx-SData32-Supplementary_Data_32_Free_Energy_Difference_ΔΔG_caused_by_Mutations_in_Potential_Causal_Variants_in_Prioritized_Genes
Caption: identify potential causal variants within the top genes identified by the prioritization method (Table **2**)  Potential missense causal variants in prioritized genesPER3USH2APDCD6IPP4HTMGRHL2CHST6MAPT

Genes (5): CHST6, GRHL2, MAPT, PDCD6IP, USH2A
Column: 42003_2022_4323_MOESM7_ESM.xlsx-SData27-Unnamed_3; 42003_2022_4323_MOESM7_ESM.xlsx-SData27-Unnamed_10; 42003_2022_4323_MOESM7_ESM.xlsx-SData27-Unnamed_17; 42003_2022_4323_MOESM7_ESM.xlsx-SData27-Unnamed_25
Caption: 1 provides the p-values and effect sizes (when available) for each gene. Supplementary Data **27**  Supplementary Data 27-34

Genes (45): AGRN, ARG1, ATG7, BAG1, BMAL1, CAST, CDK5R1, CYP1A1, DSCAM, DSCAML1, ELAVL4, FBXO32, FYN, GBX2, GFI1, HMOX1, HSPA8, IL1B, KAT5, LAS1L, LGMN, LIPE, MARK2, MKNK1, NAGLU, NKX2-1, PER1, PER2, PRNP, PSEN1, RET, RNF181, RPS6KB1, SIRT1, SP110, SRPK2, SRSF2, STOX1, STUB1, SYK, SYNPO, TAC1, TPH1, VAMP8, ZEB1
Column: 42003_2022_4323_MOESM7_ESM.xlsx-SData29-Supplementary_Data_29_Upstream_Regulators_of_the_Seven_Top_Prioritized_Genes
Caption: 1 provides the p-values and effect sizes (when available) for each gene. Supplementary Data **27**  Supplementary Data 27-34

Genes (6): CHST6, GRHL2, MAPT, PDCD6IP, PER3, USH2A
Column: 42003_2022_4323_MOESM7_ESM.xlsx-SData29-Unnamed_3
Caption: 1 provides the p-values and effect sizes (when available) for each gene. Supplementary Data **27**  Supplementary Data 27-34

Genes (82): ADRB3, AEBP1, AGRN, AIFM1, AKR1B1, APAF1, APOE, APOL6, ARG1, ATG7, BAG1, BIRC6, BLM, BMAL1, CAPN2, CASP12, CAST, CD79A, CDK5R1, CLOCK, DSCAM, DSCAML1, EBAG9, EFNB2, ELAVL4, EMILIN2, ERBB4, FAIM2, FBXO32, FTO, FYN, GFRA2, HIPK2, HMGA1, HMOX1, HYAL1, HYPK, IL1B, KAT5, KCNJ6, LAS1L, LGMN, MAGT1, MAPK14, MGAT3, MIF, MKNK1, MYO1E, NAGLU, NFIC, NGF, NGFR, NUPR1, PER1, PER2, PSEN1, PTGIS, RASD1, RET, RGN, RNF181, RPS6KB1, SATB1, SFTPC, SGMS1, SIRT1, SLC39A4, SMPD2, SRPK2, SRSF2, STOX1, SULF1, SYK, SYNPO, TAC1, TACR1, TOLLIP, TPH1, VAMP8, ZDHHC7, ZEB1, ZNF385B
Column: 42003_2022_4323_MOESM7_ESM.xlsx-SData30-Supplementary_Data_30_Causal_Network_Analysis_of_Seven_Top_Prioritized_Genes
Caption: 1 provides the p-values and effect sizes (when available) for each gene. Supplementary Data **27**  Supplementary Data 27-34

Genes (10): ALG3, EPB41L2, FOXM1, NDUFS2, RAB11FIP3, RBM48, SCN5A, TMEM169, TNFRSF13B, VTI1A
Column: 42003_2022_4323_MOESM7_ESM.xlsx-SData33-Unnamed_4; 42003_2022_4323_MOESM7_ESM.xlsx-SData34-Supplementary_Data_34_Free_Energy_Difference_ΔΔG_caused_by_Mutations_in_Potential_Causal_Variants_in_Additional_Candidate_Genes
Caption: 1 provides the p-values and effect sizes (when available) for each gene. Supplementary Data **27**  Supplementary Data 27-34

Genes (128): ACTN2, AFAP1, ALDH6A1, ALG3, ALKBH3, APOL2, ARHGAP33, ATG16L1, ATP6V1G1, ATP8B2, BCS1L, BUB1B, C5AR1, CCDC170, CCDC9, CCN5, CCR5, CDYL2, CEP192, CFAP73, CHMP1B, CHST6, CIDEA, CKM, CLDN18, CLEC10A, CLK2, COQ4, CPB1, CPLANE1, EDN3, EPB41L2, EPB41L5, ESAM, FAM161B, FBXW5, FERMT3, FOXM1, FRMD3, GATA4, GCNT2, GDF15, GLT6D1, GPR21, GRHL2, GSTM5, HAS2, HCAR1, HSPH1, IFT74, IGFBP5, INPP5D, KIAA0040, KIF3B, KLF1, KRT81, LILRA5, LIMA1, LOXHD1, MAPT, MED19, MMP27, MPST, MROH1, MROH7, MRPS27, MUC16, NDC80, NDUFS2, NINJ2, NKX6-3, NLRC5, OR13C5, P4HTM, PARD3B, PDCD6IP, PDHB, PELI2, PER3, PGAP4, PIK3CA, PPFIA1, PRKAR1B, PRKD2, PRLH, PRR22, QSER1, RAB11FIP3, RASSF9, RBM48, RFX2, RNF40, RRM2, RTEL1, S100A16, S100PBP, SCN5A, SERTAD3, SLC13A1, SLC43A3, SND1, SPHK1, SPOCD1, ST6GALNAC5, STON1, SYNPO2L, TANK, THSD7A, TMEM169, TNFRSF13B, TOB1, TPR, TRIP12, TRMO, TRPM8, TTK, TTLL6, UAP1, USH2A, VAT1L, VTI1A, WDFY3, WEE1, ZNF141, ZNF25, ZNF484, ZNF564, ZSCAN25
Column: 42003_2022_4323_MOESM4_ESM.xlsx-SData5-Unnamed_1
Caption: 129 unique genes that were significantly associated with the refractive error phenotype (Supplementary Data **3**)  Supplementary Data 1-12

Genes (43): APOL2, ATG16L1, CCDC9, CEP192, CHMP1B, CHST6, CLK2, COQ4, EDN3, EPB41L2, EPB41L5, FOXM1, GATA4, GDF15, GPR21, GRHL2, HCAR1, IFT74, KLF1, MAPT, MED19, MPST, MRPS27, NDC80, NINJ2, NKX6-3, PDCD6IP, PDHB, PGAP4, PPFIA1, PRLH, PRR22, RAB11FIP3, RASSF9, RBM48, RRM2, SERTAD3, SND1, ST6GALNAC5, UAP1, ZNF25, ZNF564, ZSCAN25
Column: 42003_2022_4323_MOESM4_ESM.xlsx-SData6-Unnamed_1; 42003_2022_4323_MOESM6_ESM.xlsx-SData_26A_-_VT-Unnamed_2; 42003_2022_4323_MOESM6_ESM.xlsx-SData_26D_OMIM-VT-Gene
Caption: 129 unique genes that were significantly associated with the refractive error phenotype (Supplementary Data **3**)  Supplementary Data 1-12

Genes (11): FOXM1, GDF15, KIAA0040, KLF1, PDCD6IP, PRKD2, RRM2, S100A16, ST6GALNAC5, TTLL6, ZNF564
Column: 42003_2022_4323_MOESM4_ESM.xlsx-SData7-Unnamed_1
Caption: 129 unique genes that were significantly associated with the refractive error phenotype (Supplementary Data **3**)  Supplementary Data 1-12

Genes (28): AFAP1, ATG16L1, ATP8B2, CCN5, CCR5, CDYL2, CFAP73, CPLANE1, FERMT3, GDF15, HAS2, HSPH1, LIMA1, LOXHD1, MMP27, MROH1, MROH7, MUC16, PDCD6IP, PER3, PRLH, QSER1, RFX2, RRM2, S100A16, SLC43A3, ST6GALNAC5, TOB1
Column: 42003_2022_4323_MOESM4_ESM.xlsx-SData8-Unnamed_1
Caption: 129 unique genes that were significantly associated with the refractive error phenotype (Supplementary Data **3**)  Supplementary Data 1-12

Genes (48): APOL2, ARHGAP33, ATG16L1, CCDC9, CHMP1B, CHST6, CIDEA, CKM, CLK2, EDN3, EPB41L2, EPB41L5, FAM161B, FOXM1, GATA4, GDF15, GPR21, GRHL2, IGFBP5, INPP5D, KIAA0040, KLF1, KRT81, LILRA5, MAPT, MED19, MPST, MRPS27, NDC80, NINJ2, NKX6-3, PDHB, PIK3CA, PPFIA1, PRLH, PRR22, RASSF9, RBM48, RNF40, RRM2, SND1, SPHK1, ST6GALNAC5, TPR, UAP1, VAT1L, ZNF484, ZSCAN25
Column: 42003_2022_4323_MOESM4_ESM.xlsx-SData12-Unnamed_1
Caption: 129 unique genes that were significantly associated with the refractive error phenotype (Supplementary Data **3**)  Supplementary Data 1-12

Genes (45): AFAP1, ALKBH3, ARHGAP33, ATP8B2, CCN5, CCR5, CDYL2, CFAP73, CIDEA, CKM, CPLANE1, FAM161B, FERMT3, HAS2, HSPH1, IGFBP5, INPP5D, KIAA0040, KRT81, LILRA5, LIMA1, LOXHD1, MMP27, MROH1, MROH7, MUC16, PELI2, PER3, PIK3CA, PRKAR1B, PRKD2, QSER1, RFX2, RNF40, RTEL1, S100A16, SLC43A3, SPHK1, STON1, TMEM169, TOB1, TPR, VAT1L, WDFY3, ZNF484
Column: 42003_2022_4323_MOESM6_ESM.xlsx-SData_26B_Other-test-Unnamed_2; 42003_2022_4323_MOESM6_ESM.xlsx-SData_26E_OMIM-Other_test-Gene
Caption: Detailed background for the prioritization of the genes can be found in Supplementary Data **26A–F**  Supplementary Data 26

Genes (50): ACTN2, ALDH6A1, ALG3, ATP6V1G1, BCS1L, BUB1B, C5AR1, CCDC170, CEP192, CLDN18, CLEC10A, CPB1, ESAM, FBXW5, FRMD3, GCNT2, GLT6D1, GSTM5, HAS2, HCAR1, IFT74, KIF3B, MROH7, NDUFS2, NLRC5, OR13C5, P4HTM, PARD3B, PGAP4, QSER1, RAB11FIP3, S100PBP, SCN5A, SERTAD3, SLC13A1, SPOCD1, SYNPO2L, TANK, THSD7A, TNFRSF13B, TRIP12, TRMO, TRPM8, TTK, TTLL6, USH2A, VTI1A, WEE1, ZNF141, ZNF25
Column: 42003_2022_4323_MOESM6_ESM.xlsx-SData_26C_EACC-Unnamed_1; 42003_2022_4323_MOESM6_ESM.xlsx-SData_26F_OMIM-EACC-Gene
Caption: Detailed background for the prioritization of the genes can be found in Supplementary Data **26A–F**  Supplementary Data 26

Genes (13): FOXM1, GDF15, KIAA0040, KLF1, PDCD6IP, PIK3CA, PRKD2, RRM2, S100A16, SND1, ST6GALNAC5, STON1, VAT1L
Column: 42003_2022_4323_MOESM5_ESM.xlsx-SData13-Unnamed_1
Caption: significant threshold of 1 ×10−5. These plots are based on results in Supplementary Data **15**  Supplementary Data 13-25

Genes (29): ALKBH3, ATG16L1, ATP8B2, CCN5, CCR5, CDYL2, CFAP73, CPLANE1, FERMT3, GDF15, HSPH1, LOXHD1, MMP27, MROH1, MUC16, PELI2, PER3, PIK3CA, PRKAR1B, PRLH, RFX2, RRM2, RTEL1, S100A16, SLC43A3, ST6GALNAC5, TMEM169, TOB1, WDFY3
Column: 42003_2022_4323_MOESM5_ESM.xlsx-SData14-Unnamed_1
Caption: significant threshold of 1 ×10−5. These plots are based on results in Supplementary Data **15**  Supplementary Data 13-25

Genes (31): ACTN2, ALDH6A1, ALG3, ATP6V1G1, BCS1L, C5AR1, CEP192, CLDN18, CLEC10A, ESAM, FRMD3, GLT6D1, GSTM5, HCAR1, IFT74, KIF3B, NDUFS2, OR13C5, P4HTM, PGAP4, RAB11FIP3, S100PBP, SERTAD3, SLC13A1, THSD7A, TRMO, TTK, TTLL6, WEE1, ZNF141, ZNF25
Column: 42003_2022_4323_MOESM5_ESM.xlsx-SData18-Unnamed_1
Caption: significant threshold of 1 ×10−5. These plots are based on results in Supplementary Data **15**  Supplementary Data 13-25

Genes (5): CLDN18, GSTM5, TTLL6, WEE1, ZNF564
Column: 42003_2022_4323_MOESM5_ESM.xlsx-SData19-Unnamed_1
Caption: significant threshold of 1 ×10−5. These plots are based on results in Supplementary Data **15**  Supplementary Data 13-25

Genes (21): BUB1B, CCDC170, CPB1, FBXW5, GCNT2, GSTM5, HAS2, MROH7, NLRC5, PARD3B, QSER1, SCN5A, SPOCD1, SYNPO2L, TANK, TNFRSF13B, TRIP12, TRPM8, USH2A, VTI1A, WEE1
Column: 42003_2022_4323_MOESM5_ESM.xlsx-SData20-Unnamed_1
Caption: significant threshold of 1 ×10−5. These plots are based on results in Supplementary Data **15**  Supplementary Data 13-25

Genes (6): CHMP1B, EDN3, KLF1, PRLH, SERTAD3, ZNF25
Column: 42003_2022_4323_MOESM5_ESM.xlsx-SData21-Unnamed_1
Caption: significant threshold of 1 ×10−5. These plots are based on results in Supplementary Data **15**  Supplementary Data 13-25

Genes (13): BBOF1, C5AR1, CCDC170, CPB1, LILRA5, MROH7, P4HTM, SLC13A1, STON1, TMEM169, TTK, WDFY3, ZNF564
Column: 42003_2022_4323_MOESM5_ESM.xlsx-SData22-Unnamed_1
Caption: significant threshold of 1 ×10−5. These plots are based on results in Supplementary Data **15**  Supplementary Data 13-25

Genes (138): AGRN, AGT, AKT1, AREG, AVP, BAG1, BLVRA, BMAL1, CALU, CAMK1, CAPNS1, CARD14, CARD9, CASR, CBX1, CCAR1, CCL3L1, CCND1, CD24, CDC14A, CHEK1, CLOCK, CNOT6, CPT1B, CSF2, CYP1A1, CYP1A2, CYP1B1, DCAF1, DDX54, DGKA, DUSP1, E2F4, EBF1, EID1, EID2, ELAVL4, EPAS1, EPB41, EPC1, ESR1, FBXL13, FGF1, FOXO3, FZD8, GATA4, GPRC6A, GSK3B, H2AZ1, HAS1, HAS3, HEY2, HEYL, HIPK2, HIRA, HSF1, HSPA6, HSPA8, IL10, IL12B, IL4I1, IL6, ITPR2, KDM4B, KDM5B, KDR, KLF14, KLF4, LGMN, LYN, MARCKSL1, MED1, MED15, MEF2A, MEF2B, MEF2C, MKNK1, MOG, MYB, MYBL2, MYD88, MYOCD, MYOD1, NAGLU, NEDD4L, NKX2-1, NKX2-5, NR1H3, NRIP1, NUP107, NUP133, NUPR1, OGA, OTUB1, OXT, PAPPA, PARL, PLAU, PON2, PROK1, PRTN3, PTH, PTX3, RABL6, RAP1GDS1, REL, RGS19, RLN1, RNF2, SAMD4A, SATB2, SCN10A, SETD3, SIRT1, SMAD2, SNCG, SOX15, SP3, SP6, SRPK2, SRSF2, ST3GAL5, ST8SIA4, STUB1, SYNPO, TAF3, TBX5, TCF4, TET2, TGFB1, THAP11, TP53, USP28, VAMP8, WNT3A, WWTR1, YY1, ZBTB17
Column: 42003_2022_4323_MOESM5_ESM.xlsx-SData23-Supplementary_Data_23_Upstream_Regulators_of_the_129_Associated_Genes
Caption: significant threshold of 1 ×10−5. These plots are based on results in Supplementary Data **15**  Supplementary Data 13-25

Genes (217): AFAP1L2, AMD1, APAF1, APBB3, APLNR, APOE, AREG, ASAH1, BANK1, BARD1, BCAP31, BCL10, BLVRA, BMAL1, BMF, CALR, CALU, CAMKK1, CAPNS1, CARD9, CASP12, CAST, CAV3, CBLC, CBX1, CCL3, CCN4, CCND1, CCNG1, CDC14A, CDC37, CDK3, CHCHD2, CHEK1, CLOCK, CNOT6, CPT1B, CREBBP, CRIPTO, CSF2, CTSD, CUL7, DAB2, DAPK3, DCAF1, DDIT4, DDX54, DGKA, DHCR24, DNAJB1, DNMT1, DUSP1, DYRK1B, EBF1, EFNA1, EGR1, EHMT1, EID1, EID2, EID3, ENHO, ENPP2, EPAS1, EPB41, ERBB2, ERVW-1, FAM120A, FBXL13, FFAR3, FOXO3, FSTL3, FTO, FZD8, GFRA2, GFRA4, GNAI1, GNRH2, GPER1, HAS1, HAS3, HDAC3, HECW1, HEXIM1, HEY1, HEY2, HIPK1, HIPK2, HIRA, HK1, HSBP1, HSF1, HSPA6, IDO1, IL26, IL4I1, INHBB, IRF2, ITGAV, JAG1, KDM5B, KLF14, KLF15, KRT18, LGMN, LMNA, LYN, MAPKAPK5, MARCKSL1, MDM4, MED1, MEF2A, MEF2B, MEF2C, MFGE8, MKNK1, MLH1, MSTN, MYBL2, MYOCD, NAGLU, NCOA6, NDUFV1, NEDD4L, NFKBIA, NKX2-5, NME2, NMNAT1, NRL, NRP1, NTSR2, NUAK1, NUMB, NUP107, NUP133, NUPR1, OXT, PA2G4, PARD3, PARL, PARVA, PBXIP1, PCBP1, PDK1, PI4K2A, PIK3R2, PLAU, PLG, PLXNB1, PLXNB2, PON2, PRKAG1, PRKCZ, PRMT5, PROM1, PRTN3, PTGDS, PTGER1, PTK2B, PTX3, RABL6, RAP1GDS1, RBCK1, RBX1, REL, RFFL, RGS19, RHOG, RHOQ, RLIM, RPS6KB1, S1PR1, SATB2, SEMA4C, SERPINB1, SETD3, SIAH2, SIRT1, SIRT3, SKIL, SLC39A10, SMAD2, SMPD1, SNCB, SNCG, SOX15, SP3, SRPK2, SRSF2, SRSF3, STAM, STOX1, SULT1A1, SYNPO, TBX5, TFE3, TGFBI, THY1, TIMP2, TLE3, TLR3, TNFRSF17, TP53, TPO, TRAF3, TRIM72, TRPC5, TWIST1, UBE2O, UBE4B, USO1, USP22, USP28, USP4, VDAC1, XAF1, ZIC1, ZNF148
Column: 42003_2022_4323_MOESM5_ESM.xlsx-SData24-Supplementary_Data_24_Causal_Network_Analysis_of_129_Associated_Genes
Caption: significant threshold of 1 ×10−5. These plots are based on results in Supplementary Data **15**  Supplementary Data 13-25

Paper: PMC9810640
